Paper: PMC11592281
Source: Rummagene, which extracts columns of genes from supplementary tables. Genes are given as human symbols even where the study used another organism, and not in the table's order.

Column: biology-13-00862.nxml-Table_1-Aquaporin
Genes (8): AQP5, AQP8, AQP7, AQP10, AQP11, AQP3, AQP1, AQP9
